Paper: PMC8927907 (part 1 of 7)
Gene lists read by software from the paper's tables and supplementary files (Rummagene). Names were converted to human gene symbols, whatever the organism studied; row order is not kept.

Column: mmc10.xlsx-39_orangered4_Cluster_Genes-ensembl_gene_id; mmc10.xlsx-39_orangered4_Cluster_Genes-hgnc_symbol
Caption: Table S9. Down_Neg WGCNA Clusters Functional Annotation, related to Figure 4A
Genes (21): AP1S1, BLVRA, COX4I1, CYSTM1, DYNLRB1, FBXO6, FIS1, ITGAE, KLHDC3, LAMTOR4, MRPS28, PPIB, PSMB5, RAB1B, RPL3, SF3B5, SRP14, STK16, TMEM208, VPS25, WDR83OS

Column: mmc10.xlsx-24_darkgrey_Cluster_Genes-ensembl_gene_id; mmc10.xlsx-24_darkgrey_Cluster_Genes-hgnc_symbol
Caption: Table S9. Down_Neg WGCNA Clusters Functional Annotation, related to Figure 4A
Genes (51): ADD1, AKAP8L, ATXN1L, CPSF7, CRTC3, CRY2, DCAF5, DTX3, ELF4, ERCC3, FAM168B, FBXO42, FOXJ2, GAB2, GNB1, GPN2, HMCES, HPS4, JMJD6, KANSL3, KAT5, KCTD2, LRIG1, MEF2D, MIDEAS, MIEF1, NRF1, PER1, PER2, PEX5, PHF1, PHF13, PI4K2A, PI4KB, POM121, POM121C, PRKAB1, PTPN1, QRICH1, RBM33, RGMB, SACK1F, SF3A1, SPPL3, STK35, SUPT5H, TAF5L, TERF2, TGFBRAP1, WDR37, ZNF629

Column: mmc10.xlsx-5_green_Cluster_Genes-ensembl_gene_id
Caption: Table S9. Down_Neg WGCNA Clusters Functional Annotation, related to Figure 4A
Genes (632): ABCA3, ABCB9, ABCF3, ABHD14B, ABHD17A, ABHD8, ACADS, ACD, ACO2, ADGRL1, AGAP3, AGT, AKR7A2, AKT1, AKT1S1, ALKBH4, ALYREF, AMPD2, ANKRD65, AP1B1, AP2A1, AP3D1, AP5Z1, APBB1, APLP1, APMAP, ARF5, ARFGAP2, ARHGAP1, ARHGAP39, ARID3B, ARPC5L, ARRDC2, ASB13, ASB6, ASPHD1, ATAD3C, ATN1, ATOX1, ATP1A3, ATP6AP1, ATP6V0B, ATP6V0E2, ATP6V1F, B3GAT3, B4GALNT3, B4GALT3, B9D1, BAP1, BAX, BCAM, BCAS4, BCL7B, BCR, BOC, BRD1, BRD3, BRD4, BRI3, BRSK2, BSDC1, BSG, BSN, BTBD6, C11orf68, C12orf57, C19orf47, C1orf35, C3orf62, C6orf136, C8orf82, CADM4, CALY, CAMKK1, CBFA2T3, CBX4, CBX6, CCDC28B, CCDC85C, CCDC86, CCDC88C, CCDC92, CCND3, CD14, CD81, CD82, CDC34, CDC42BPG, CDIP1, CDIPT, CDK20, CDKN2D, CDPF1, CEP170B, CERCAM, CERS4, CHCHD5, CHMP1A, CHPF, CHPF2, CHST14, CIZ1, CKB, CLSTN1, CLU, CNNM3, CNOT3, CNPY3, COMT, COPG1, COX7A1, COX8A, CRELD2, CRIP2, CSNK1D, CST3, CTBP1, CTDP1, CTIF, CTNNBIP1, CTNND2, CTSA, CTSZ, CUEDC1, CUTA, CYB561, CYB561A3, CYB5D2, CYB5R3, DAGLA, DAP, DCAF15, DCTN3, DCXR, DDA1, DDR1, DDX41, DDX51, DEDD2, DEF8, DGCR2, DGKZ, DHX30, DIDO1, DMTN, DMWD, DNAJB2, DNALI1, DNASE1L1, DNASE2, DNPEP, DPM3, DPP7, DUSP3, DUSP8, DVL1, DVL2, DXO, DYNC2I2, DYRK1B, ECE2, ECH1, ECHS1, EEF1A2, EEIG1, EGFL7, EID2, EID2B, ELK1, ELL, EMC10, EPHA10, EPN1, ERF, ERICH1, ERP29, ETFB, EVI5L, EXTL3, FAH, FAM131A, FAM149A, FAM222B, FAM3A, FAM53B, FASN, FBRS, FBRSL1, FBXL14, FBXL15, FBXL16, FBXL18, FBXO31, FBXW5, FCGRT, FKBP2, FKBP8, FN3K, FOXA2, FOXJ1, FOXK1, FOXK2, FOXP4, FURIN, FZR1, GAA, GAK, GALNT14, GATAD2A, GHDC, GIT1, GLIS2, GLMP, GLRX5, GNA12, GNAZ, GNB2, GORASP2, GPAA1, GPI, GPRIN1, GPS1, GPSM1, GPX4, GRINA, GRN, GSN, GSS, GTF2IRD1, GUSB, HACL2, HAGH, HDAC11, HIC2, HNF1A, HNRNPA0, HPS6, HRAS, HS6ST1, HSD17B14, HSPA2, HYOU1, ICMT, IFI27L1, IFI6, IGHMBP2, IGSF8, IL17RC, INS, IP6K2, IQCE, IRF2BP1, IRF2BPL, ITM2C, ITPK1, ITPR3, JUN, JUND, KATNB1, KCNH2, KDELR1, KDM4B, KEAP1, KIAA2013, KIF1A, KIF22, KIFC3, KLC2, KLF16, KLHDC8B, KLHL22, KLHL25, KLHL26, KNDC1, KTI12, LAMP1, LDLRAP1, LDOC1, LGALS3BP, LGMN, LHPP, LMF1, LRPAP1, LRRC20, LRRC41, LRRC47, LSM14B, LTBP3, LYNX1, LYRM9, MAFG, MAGEF1, MAN1B1, MANF, MAP2K2, MAP2K7, MAP3K10, MAP3K11, MAP3K14, MAP7D1, MAPK13, MAPK3, MAPRE3, MARK4, MAU2, MAZ, MBD6, MBOAT7, MCAT, MDH2, MDK, MECP2, MED24, MED25, MED27, MED29, MED9, METRN, MGRN1, MIEF2, MIF4GD, MLF2, MLLT1, MLST8, MMP24, MNT, MNX1, MOCS3, MRGBP, MTA1, MTG2, MTHFR, MVK, MXD4, MYPOP, NAA38, NATD1, NCKAP5L, NCOR2, NDUFA3, NDUFAF3, NDUFB7, NDUFV3, NELFB, NEU1, NFIC, NLGN2, NLRX1, NPDC1, NPTXR, NR2F6, NRSN2, NTN1, NUBP2, NUCB1, ORAI2, ORMDL3, OS9, OXLD1, P4HTM, PAK4, PARP3, PATZ1, PBX2, PBXIP1, PCDHGB5, PCGF2, PDK2, PDXK, PEBP1, PEX14, PFDN2, PGS1, PHF12, PHF2, PHLDB3, PIAS3, PIGT, PIM2, PIM3, PIN1, PINK1, PITPNM1, PITPNM2, PKIG, PKN1, PLA2G15, PLBD2, PLD3, PLEKHH3, PLEKHM2, PLOD3, PMF1, PMM1, PMVK, PODXL2, POFUT1, POLD2, POLRMT, PORCN, PPP1R12C, PPP2R1A, PPP5C, PPP6R1, PPP6R2, PRDX2, PRKACA, PRKAR1B, PRKD2, PRMT6, PRR12, PRR14, PRRT3, PSAP, PSD, PSKH1, PSMD8, PSMG3, PTDSS2, PTGES2, PTP4A3, PTPN23, PTPRN2, PTPRU, PYGO2, R3HCC1, R3HDM4, RAB36, RAB40B, RAB40C, RAB7A, RABGGTA, RABL6, RAI1, RALGDS, RANBP3, RASSF1, RAVER1, RBM42, REPIN1, REXO1, RFNG, RFX1, RHBDD2, RHBDD3, RNASET2, RNF187, RNF40, RNH1, RPP25, RPS19BP1, RPTOR, RRAGA, RSAD1, SAFB2, SAMD4B, SART1, SBNO2, SCAF1, SCAND1, SCYL1, SDF2L1, SDF4, SEPHS1, SETD1B, SF3A2, SGSH, SGTA, SH3GL1, SH3TC1, SHC2, SHISA4, SHISA5, SIVA1, SLC1A4, SLC22A17, SLC25A1, SLC25A22, SLC25A4, SLC25A42, SLC29A1, SLC2A4RG, SLC33A2, SLC37A1, SLC37A4, SLC38A10, SLC43A2, SLC6A9, SLC7A5, SLC9D1, SMG5, SMPD1, SMPD4, SNAP47, SND1, SNPH, SNTA1, SNX8, SORBS3, SOX12, SOX13, SPECC1L, SPRYD4, SPTBN2, SREBF2, SSR4, SSU72, ST6GALNAC6, STARD3, STK11, STMN3, STRN4, STUB1, SUMO3, SURF2, SURF4, SURF6, SYMPK, SYT5, SYVN1, TAB1, TADA3, TAPBPL, TBC1D10B, TBC1D22A, TBC1D25, TBCB, TBCC, TBKBP1, TCEA2, TCEAL3, TCF20, TCF25, TCN2, TECPR2, TECR, TESK1, TFAP4, TFEB, TFF3, THAP3, THAP4, THEM6, THEMIS2, THRA, TLE2, TMCC2, TMED3, TMEM115, TMEM129, TMEM151A, TMEM184B, TMEM187, TMEM201, TMEM205, TMEM229B, TMEM54, TMEM59L, TMEM86A, TNFRSF14, TOLLIP, TPD52L2, TPPP3, TPRA1, TPRG1L, TRAF3, TRIM11, TSC2, TSC22D4, TSEN34, TSLIG3C, TSPAN9, TSSC4, TUBA1A, TUBB2B, TUBGCP2, TUT1, TXNDC11, TXNL4A, UBAC1, UBALD1, UBE2J2, UBE2M, UBE2QL1, UBE2S, UBE3C, UBOX5, UBXN1, ULK1, UNC119, UPF1, USF2, USP20, USP35, USP5, VAC14, VAT1, VEGFB, VKORC1, VPS26B, VPS37C, VPS51, VWA1, WDR13, WDR24, WDR25, WDR45B, WDR5, WDR54, WFS1, YIF1A, YIPF2, ZBTB45, ZBTB7A, ZBTB7B, ZCCHC3, ZER1, ZFYVE27, ZMIZ1, ZMYND19, ZNF212, ZNF282, ZNF358, ZNF362, ZNF428, ZNF513, ZNF580, ZNF646, ZNF746, ZNF768, ZNRF1, ZSCAN2

Column: mmc10.xlsx-5_green_Cluster_Genes-hgnc_symbol
Caption: Table S9. Down_Neg WGCNA Clusters Functional Annotation, related to Figure 4A
Genes (633): ABCA3, ABCB9, ABCF3, ABHD14B, ABHD17A, ABHD8, ACADS, ACD, ACO2, ADGRL1, AGAP3, AGT, AKR7A2, AKT1, AKT1S1, ALKBH4, ALYREF, AMPD2, ANKRD65, AP1B1, AP2A1, AP3D1, AP5Z1, APBB1, APLP1, APMAP, ARF5, ARFGAP2, ARHGAP1, ARHGAP39, ARID3B, ARPC5L, ARRDC2, ASB13, ASB6, ASPHD1, ATAD3C, ATN1, ATOX1, ATP1A3, ATP6AP1, ATP6V0B, ATP6V0E2, ATP6V1F, B3GAT3, B4GALNT3, B4GALT3, B9D1, BAP1, BAX, BCAM, BCAS4, BCL7B, BCR, BOC, BRD1, BRD3, BRD4, BRI3, BRSK2, BSDC1, BSG, BSN, BTBD6, C11orf68, C12orf57, C19orf47, C1orf35, C3orf62, C6orf136, C8orf82, CADM4, CALY, CAMKK1, CBFA2T3, CBX4, CBX6, CCDC28B, CCDC85C, CCDC86, CCDC88C, CCDC92, CCND3, CD14, CD81, CD82, CDC34, CDC42BPG, CDIP1, CDIPT, CDK20, CDKN2D, CDPF1, CEP170B, CERCAM, CERS4, CHCHD5, CHMP1A, CHPF, CHPF2, CHST14, CIZ1, CKB, CLSTN1, CLU, CNNM3, CNOT3, CNPY3, COMT, COPG1, COX7A1, COX8A, CRELD2, CRIP2, CSNK1D, CST3, CTBP1, CTDP1, CTIF, CTNNBIP1, CTNND2, CTSA, CTSZ, CUEDC1, CUTA, CYB561, CYB561A3, CYB5D2, CYB5R3, DAGLA, DAP, DCAF15, DCTN3, DCXR, DDA1, DDR1, DDX41, DDX51, DEDD2, DEF8, DGCR2, DGKZ, DHX30, DIDO1, DMTN, DMWD, DNAJB2, DNALI1, DNASE1L1, DNASE2, DNPEP, DPM3, DPP7, DUSP3, DUSP8, DVL1, DVL2, DXO, DYNC2I2, DYRK1B, ECE2, ECH1, ECHS1, EEF1A2, EEIG1, EGFL7, EID2, EID2B, ELK1, ELL, EMC10, EPHA10, EPN1, ERF, ERICH1, ERP29, ETFB, EVI5L, EXTL3, F8A1, FAH, FAM131A, FAM149A, FAM222B, FAM3A, FAM53B, FASN, FBRS, FBRSL1, FBXL14, FBXL15, FBXL16, FBXL18, FBXO31, FBXW5, FCGRT, FKBP2, FKBP8, FN3K, FOXA2, FOXJ1, FOXK1, FOXK2, FOXP4, FURIN, FZR1, GAA, GAK, GALNT14, GATAD2A, GHDC, GIT1, GLIS2, GLMP, GLRX5, GNA12, GNAZ, GNB2, GORASP2, GPAA1, GPI, GPRIN1, GPS1, GPSM1, GPX4, GRINA, GRN, GSN, GSS, GTF2IRD1, GUSB, HACL2, HAGH, HDAC11, HIC2, HNF1A, HNRNPA0, HPS6, HRAS, HS6ST1, HSD17B14, HSPA2, HYOU1, ICMT, IFI27L1, IFI6, IGHMBP2, IGSF8, IL17RC, INS, IP6K2, IQCE, IRF2BP1, IRF2BPL, ITM2C, ITPK1, ITPR3, JUN, JUND, KATNB1, KCNH2, KDELR1, KDM4B, KEAP1, KIAA2013, KIF1A, KIF22, KIFC3, KLC2, KLF16, KLHDC8B, KLHL22, KLHL25, KLHL26, KNDC1, KTI12, LAMP1, LDLRAP1, LDOC1, LGALS3BP, LGMN, LHPP, LMF1, LRPAP1, LRRC20, LRRC41, LRRC47, LSM14B, LTBP3, LYNX1, LYRM9, MAFG, MAGEF1, MAN1B1, MANF, MAP2K2, MAP2K7, MAP3K10, MAP3K11, MAP3K14, MAP7D1, MAPK13, MAPK3, MAPRE3, MARK4, MAU2, MAZ, MBD6, MBOAT7, MCAT, MDH2, MDK, MECP2, MED24, MED25, MED27, MED29, MED9, METRN, MGRN1, MIEF2, MIF4GD, MLF2, MLLT1, MLST8, MMP24, MNT, MNX1, MOCS3, MRGBP, MTA1, MTG2, MTHFR, MVK, MXD4, MYPOP, NAA38, NATD1, NCKAP5L, NCOR2, NDUFA3, NDUFAF3, NDUFB7, NDUFV3, NELFB, NEU1, NFIC, NLGN2, NLRX1, NPDC1, NPTXR, NR2F6, NRSN2, NTN1, NUBP2, NUCB1, ORAI2, ORMDL3, OS9, OXLD1, P4HTM, PAK4, PARP3, PATZ1, PBX2, PBXIP1, PCDHGB5, PCGF2, PDK2, PDXK, PEBP1, PEX14, PFDN2, PGS1, PHF12, PHF2, PHLDB3, PIAS3, PIGT, PIM2, PIM3, PIN1, PINK1, PITPNM1, PITPNM2, PKIG, PKN1, PLA2G15, PLBD2, PLD3, PLEKHH3, PLEKHM2, PLOD3, PMF1, PMM1, PMVK, PODXL2, POFUT1, POLD2, POLRMT, PORCN, PPP1R12C, PPP2R1A, PPP5C, PPP6R1, PPP6R2, PRDX2, PRKACA, PRKAR1B, PRKD2, PRMT6, PRR12, PRR14, PRRT3, PSAP, PSD, PSKH1, PSMD8, PSMG3, PTDSS2, PTGES2, PTP4A3, PTPN23, PTPRN2, PTPRU, PYGO2, R3HCC1, R3HDM4, RAB36, RAB40B, RAB40C, RAB7A, RABGGTA, RABL6, RAI1, RALGDS, RANBP3, RASSF1, RAVER1, RBM42, REPIN1, REXO1, RFNG, RFX1, RHBDD2, RHBDD3, RNASET2, RNF187, RNF40, RNH1, RPP25, RPS19BP1, RPTOR, RRAGA, RSAD1, SAFB2, SAMD4B, SART1, SBNO2, SCAF1, SCAND1, SCYL1, SDF2L1, SDF4, SEPHS1, SETD1B, SF3A2, SGSH, SGTA, SH3GL1, SH3TC1, SHC2, SHISA4, SHISA5, SIVA1, SLC1A4, SLC22A17, SLC25A1, SLC25A22, SLC25A4, SLC25A42, SLC29A1, SLC2A4RG, SLC33A2, SLC37A1, SLC37A4, SLC38A10, SLC43A2, SLC6A9, SLC7A5, SLC9D1, SMG5, SMPD1, SMPD4, SNAP47, SND1, SNPH, SNTA1, SNX8, SORBS3, SOX12, SOX13, SPECC1L, SPRYD4, SPTBN2, SREBF2, SSR4, SSU72, ST6GALNAC6, STARD3, STK11, STMN3, STRN4, STUB1, SUMO3, SURF2, SURF4, SURF6, SYMPK, SYT5, SYVN1, TAB1, TADA3, TAPBPL, TBC1D10B, TBC1D22A, TBC1D25, TBCB, TBCC, TBKBP1, TCEA2, TCEAL3, TCF20, TCF25, TCN2, TECPR2, TECR, TESK1, TFAP4, TFEB, TFF3, THAP3, THAP4, THEM6, THEMIS2, THRA, TLE2, TMCC2, TMED3, TMEM115, TMEM129, TMEM151A, TMEM184B, TMEM187, TMEM201, TMEM205, TMEM229B, TMEM54, TMEM59L, TMEM86A, TNFRSF14, TOLLIP, TPD52L2, TPPP3, TPRA1, TPRG1L, TRAF3, TRIM11, TSC2, TSC22D4, TSEN34, TSLIG3C, TSPAN9, TSSC4, TUBA1A, TUBB2B, TUBGCP2, TUT1, TXNDC11, TXNL4A, UBAC1, UBALD1, UBE2J2, UBE2M, UBE2QL1, UBE2S, UBE3C, UBOX5, UBXN1, ULK1, UNC119, UPF1, USF2, USP20, USP35, USP5, VAC14, VAT1, VEGFB, VKORC1, VPS26B, VPS37C, VPS51, VWA1, WDR13, WDR24, WDR25, WDR45B, WDR5, WDR54, WFS1, YIF1A, YIPF2, ZBTB45, ZBTB7A, ZBTB7B, ZCCHC3, ZER1, ZFYVE27, ZMIZ1, ZMYND19, ZNF212, ZNF282, ZNF358, ZNF362, ZNF428, ZNF513, ZNF580, ZNF646, ZNF746, ZNF768, ZNRF1, ZSCAN2

Column: mmc10.xlsx-10_purple_Cluster_Genes-ensembl_gene_id; mmc10.xlsx-10_purple_Cluster_Genes-hgnc_symbol
Caption: Table S9. Down_Neg WGCNA Clusters Functional Annotation, related to Figure 4A
Genes (241): AAR2, ABL1, ACBD6, ACTR1A, ADNP2, ADRM1, AHRR, AMBRA1, AMFR, ANKLE2, AP5B1, ARAF, ARF1, ARFIP2, ARHGAP17, ARHGAP23, ARHGDIA, ARL8A, ATAD3A, ATF5, ATG9A, ATP6V0D1, AXIN1, B4GALT2, BAHD1, BBLN, BCAR1, BCL2L1, BET1L, BRD9, BRF2, BRMS1, C9orf78, CAMSAP1, CARD11, CCAR2, CCDC120, CDC42EP4, CDCA4, CENPB, CHAF1A, CHMP4B, CHRAC1, CHTOP, CLPTM1, CLTB, CNPPD1, COX19, CREBBP, CRTC2, CSNK1E, CSRNP1, DAG1, DDX19A, DDX28, DDX39A, DEDD, DNAJB12, DNAJC5, DPM2, DUS1L, E2F4, EHD1, EIF4H, EMC8, EMD, EVA1C, FEN1, FGFR1, FMNL1, FUS, GEMIN4, GFER, GID8, GMEB2, GRB2, GSK3A, GTF3C5, HLA-E, HMGA1, HNRNPUL1, HSF1, IFNLR1, ILF3, IMP4, IP6K1, IRAK1, IRF1, ISY1, KCTD5, KDM5C, KDM6B, KHSRP, KLF11, KLHL18, KLHL21, LETM1, LMNA, LTBR, MAFK, MAML1, MAMLD1, MANBAL, MAP1S, MAP2K3, MAP3K3, MAPK7, MAPKAPK2, MFN2, MIDN, MKNK2, MLXIP, MOB2, MRPL4, MRPS2, MTA2, MTCH1, MUL1, MVB12B, NAA60, NACC1, NAIF1, NCLN, NF2, NKIRAS2, NPLOC4, OTUD5, PCDH1, PDAP1, PDRG1, PHC2, PLEKHM1, PMPCA, PPP2R2D, PQBP1, PRCC, PRMT1, PRPF19, PRPF6, PSMB2, PSMD3, PSMF1, PTBP1, PUF60, PXN, RAB11FIP5, RAB35, RAB5C, RAPGEF1, RBM15B, RELA, RHOG, RING1, RMDN3, RNF220, RNF25, RNF26, RNPS1, RPS6KB2, RPS6KL1, RPUSD2, RREB1, RRP1B, SAE1, SAFB, SCAMP2, SDHAF2, SEC61A1, SERTAD3, SESN2, SETD1A, SF1, SF3B2, SF3B4, SFSWAP, SLC25A25, SLC25A28, SLC39A3, SLC3A2, SLC41A3, SLC7A1, SLC9A8, SLCO3A1, SMARCB1, SMARCD2, SNRPA, SP2, SPATA2, SPHK1, SRF, SRRT, STAT5A, STK10, STK40, SZRD1, TACC2, TADA2B, TAGLN, TFIP11, THOP1, TLE3, TMEM109, TMEM127, TMEM158, TNIP2, TOM1, TOMM34, TOMM40, TRAF3IP2, TRIM35, TRIM8, TUFM, UBE2G2, UBE2I, UBIAD1, URGCP, USP22, VPS37B, VPS4A, WASF2, WBP2, WDR74, WIPI2, WIZ, WRAP53, WWP2, XPO6, YKT6, YTHDF1, ZDHHC18, ZDHHC5, ZFAND3, ZNF319, ZNF503, ZNF687, ZNF703, ZNF71, ZNF777, ZNF839, ZSCAN25, ZXDC

Column: mmc10.xlsx-21_darkred_Cluster_Genes-ensembl_gene_id
Caption: Table S9. Down_Neg WGCNA Clusters Functional Annotation, related to Figure 4A
Genes (73): AHDC1, ANKMY1, C1orf174, CCNL2, CENPT, CHFR, CLASRP, CLCN6, CLK3, CNTNAP1, CPSF4, DDB2, DENND3, DFFB, DMPK, DNMT3A, DPH1, DVL3, EDC4, EGLN2, EME2, EML3, EPOR, EVL, FAM193B, FHIP1B, GIGYF1, GTPBP3, HSF4, INPP5E, KLC1, KMT2B, LDB1, LENG8, LIG1, LMBR1L, MAPK8IP3, METTL22, MLLT6, NADSYN1, NEK8, OSBPL7, PABPN1, PASK, PCGF3, PCSK7, PKD1, PLCG1, PROSER3, RABL2A, RAD9A, SH2B1, SH3GLB2, SLC26A11, SMARCD3, SNAPC4, SNRNP70, SPPL2B, TAF1C, TAFAZZIN, TBC1D8, TJAP1, TMEM259, TMUB2, TNK2, TRIM41, TRMU, USP21, YJU2B, ZNF276, ZNF335, ZNF512B, ZNF783

Column: mmc10.xlsx-21_darkred_Cluster_Genes-hgnc_symbol
Caption: Table S9. Down_Neg WGCNA Clusters Functional Annotation, related to Figure 4A
Genes (72): AHDC1, ANKMY1, C1orf174, CCNL2, CENPT, CHFR, CLASRP, CLCN6, CLK3, CNTNAP1, CPSF4, DDB2, DENND3, DFFB, DMPK, DNMT3A, DPH1, DVL3, EDC4, EGLN2, EME2, EML3, EPOR, EVL, FAM193B, FHIP1B, GIGYF1, GTPBP3, HSF4, INPP5E, KLC1, KMT2B, LDB1, LENG8, LIG1, LMBR1L, MAPK8IP3, METTL22, MLLT6, NADSYN1, NEK8, OSBPL7, PABPN1, PASK, PCGF3, PCSK7, PKD1, PLCG1, PROSER3, RABL2A, RAD9A, SH2B1, SH3GLB2, SLC26A11, SMARCD3, SNAPC4, SNRNP70, SPPL2B, TAF1C, TBC1D8, TJAP1, TMEM259, TMUB2, TNK2, TRIM41, TRMU, USP21, YJU2B, ZNF276, ZNF335, ZNF512B, ZNF783

Column: mmc10.xlsx-30_steelblue_Cluster_Genes-ensembl_gene_id; mmc10.xlsx-30_steelblue_Cluster_Genes-hgnc_symbol
Caption: Table S9. Down_Neg WGCNA Clusters Functional Annotation, related to Figure 4A
Genes (40): AGAP1, AGO2, ANKRD11, ARHGEF11, ARHGEF7, ARID1A, ARID1B, BICD2, BRPF3, BTBD9, DHX38, DLG5, EP400, FAM193A, FYCO1, HMGXB3, KDM2A, KIAA1549, KLHL36, KMT2D, LPIN2, MCM3AP, NCOA6, NUP214, PIK3C2B, POGK, POLR2A, SNRNP200, SPEN, SRCAP, SRRM1, SRRM2, SUSD6, TNRC6C, TRIM62, TTC28, ZNF142, ZNF592, ZNF609, ZZEF1

Column: mmc10.xlsx-27_white_Cluster_Genes-ensembl_gene_id; mmc10.xlsx-27_white_Cluster_Genes-hgnc_symbol
Caption: Table S9. Down_Neg WGCNA Clusters Functional Annotation, related to Figure 4A
Genes (45): BACH2, BAZ1A, BNIP2, C1S, CDK17, CHAMP1, CLIC4, CSGALNACT2, CXCL5, CXCL8, DAB2, DENND5A, DHX15, DHX33, DUSP6, EPAS1, FAM89A, FBLN5, FERMT2, FRMD6, HK1, IL1R1, IL6, KITLG, LHFPL2, LIMS1, MAP4K4, MCL1, MPZL1, MSN, PHLDA1, PTPN12, QKI, RASSF8, RND3, RUNX1, SMIM3, SPRED1, SPRED2, SVEP1, SWAP70, TGFBR2, THBS1, USP31, WWTR1

Column: mmc10.xlsx-19_lightyellow_Cluster_Genes-ensembl_gene_id; mmc10.xlsx-19_lightyellow_Cluster_Genes-hgnc_symbol
Caption: Table S9. Down_Neg WGCNA Clusters Functional Annotation, related to Figure 4A
Genes (77): ADGRF5, ADGRL4, ANGPT2, APOLD1, ARHGAP31, BASP1, C1orf216, CALCRL, CCDC80, CD93, CDH11, CHSY1, CLIC2, CXCR4, DOCK4, DPYSL3, EML1, EMP1, EMP3, ENOX1, ERG, ETS1, FBLN1, FKBP14, GIMAP6, GNB4, HAS2, HSPA12A, IFI16, IRAK3, ITPRIP, JARID2, KCNE4, KDR, KIT, KLF9, LAYN, LCP2, LMCD1, LRRC8C, LXN, MEF2C, MYCT1, PDE4B, PECAM1, PI15, PLEKHO1, PLIN2, PMP22, PODXL, PRDM1, PRRX1, PTPRB, PTPRE, RAB31, RAB34, RAI14, RBMS1, RGCC, RGS5, S1PR1, SASH1, SH2B3, SH3BP5, SLC2A3, SOCS2, SPRY1, SPRY4, SRGN, SRPX, TBX3, TCF4, TEK, WIPF1, ZEB1, ZEB2, ZNF521

Column: mmc10.xlsx-37_yellowgreen_Cluster_Genes-ensembl_gene_id; mmc10.xlsx-37_yellowgreen_Cluster_Genes-hgnc_symbol
Caption: Table S9. Down_Neg WGCNA Clusters Functional Annotation, related to Figure 4A
Genes (26): BTF3L4, C1D, C4orf33, CFAP68, CISD2, COX7A2L, JKAMP, LIAS, LYRM2, MCEE, MED31, MOCS2, MRPL42, MRPL50, NMD3, ORC4, PCNP, POLR2K, PSMD10, SCOC, SEC11A, SUMO2, TCEAL8, TRAPPC13, UBE2V2, ZNF627

Column: mmc10.xlsx-11_greenyellow_Cluster_Genes-ensembl_gene_id
Caption: Table S9. Down_Neg WGCNA Clusters Functional Annotation, related to Figure 4A
Genes (235): ACKR3, ACVRL1, ADAM12, ADAM19, ADAMTS12, ADAMTS4, ADCY3, AEBP1, AFAP1L2, AHNAK2, ANGPTL2, ANO1, ANTXR1, ANTXR2, ARHGDIB, ARHGEF40, ATOSB, BAALC, BGN, BMP1, BST2, C5AR1, CALD1, CALU, CCDC102B, CCNB1, CD109, CD248, CD276, CDH5, CDK2AP1, CHST2, CKAP4, CMTM3, COL12A1, COL15A1, COL16A1, COL1A1, COL1A2, COL3A1, COL4A1, COL4A2, COL5A1, COL5A2, COL5A3, COL6A1, COL6A2, COL6A3, COL7A1, COL8A1, CORO2B, CRLF1, CRTAP, CTHRC1, CTSB, CYBRD1, CYP1B1, CYP26B1, CYTH3, DACT1, DCHS1, DDR2, DKK3, DLC1, DLL4, DOCK6, DSE, DUSP7, DYRK3, DYSF, ECM1, EMILIN2, ESAM, F2R, F2RL3, FAM43A, FBN1, FCHSD2, FEZ1, FHL3, FKBP10, FKBP7, FKBP9, FLNC, FLT1, FLT4, FMNL3, FMOD, FN1, FNBP1, FOXF2, FSCN1, FSTL1, FYN, FZD4, GJC1, GLI2, GLI3, GPNMB, GPX8, HCLS1, HEY1, HEYL, HSD11B1, HTRA1, HTRA3, IGFBP4, IGFBP5, IKBIP, IMPDH1, ITGA1, ITGA11, ITGA5, ITGB3, ITPKB, ITPRIPL2, KANK2, KIF21B, LAMA2, LAMA4, LAMB1, LAMC3, LAPTM5, LGALS1, LOX, LOXL2, LRP1, LRRC32, LTBP2, LTBP4, MAP7D3, MARVELD1, MCAM, MDFIC, MFGE8, MMP14, MMP2, MMRN2, MPRIP, MRAS, MYL9, MYLK, MYO9B, NDST1, NES, NEURL1B, NID1, NID2, NKD1, NOTCH1, NOTCH3, NR2F1, NT5DC2, NYNRIN, OLFML2A, P3H1, PAG1, PAPPA, PCBP3, PCDH12, PCDH18, PCDHGC3, PCOLCE, PDE2A, PDGFB, PDGFRB, PHLDB1, PKNOX2, PLAU, PLEKHG2, PLEKHO2, PLOD1, PLVAP, PLXDC2, PLXND1, POSTN, PROCR, PROS1, PTGS1, PTK7, PXDN, PXYLP1, RARB, RASA3, RASL10B, RASSF2, RCN3, RFTN1, RILPL1, RNF152, S1PR2, SCARA3, SEC23A, SEMA3F, SEMA4C, SEMA6B, SERPINE1, SERPINH1, SHC1, SLFN11, SMAD6, SMAD7, SNAI1, SNAI2, SPARC, SPOCK1, SRPX2, ST3GAL2, ST3GAL4, STON1, SULF2, SYDE1, TGFB1, TGFB1I1, TGFB3, TGFBI, TIE1, TIMP1, TIPE1, TMEM119, TMEM47, TMTC1, TNFAIP6, TNFRSF1B, TNS1, TP53I11, TPM2, TRPS1, UNC5B, VDR, WIPI1, WNT5A, ZBTB47, ZCCHC24, ZNF469

Column: mmc10.xlsx-11_greenyellow_Cluster_Genes-hgnc_symbol
Caption: Table S9. Down_Neg WGCNA Clusters Functional Annotation, related to Figure 4A
Genes (236): ACKR3, ACVRL1, ADAM12, ADAM19, ADAMTS12, ADAMTS4, ADCY3, AEBP1, AFAP1L2, AHNAK2, ANGPTL2, ANO1, ANTXR1, ANTXR2, ARHGDIB, ARHGEF40, ATOSB, BAALC, BGN, BMP1, BST2, C5AR1, CALD1, CALU, CCDC102B, CCNB1, CD109, CD248, CD276, CDH5, CDK2AP1, CHST2, CKAP4, CMTM3, COL12A1, COL15A1, COL16A1, COL1A1, COL1A2, COL3A1, COL4A1, COL4A2, COL5A1, COL5A2, COL5A3, COL6A1, COL6A2, COL6A3, COL7A1, COL8A1, CORO2B, CRLF1, CRTAP, CTHRC1, CTSB, CYBRD1, CYP1B1, CYP26B1, CYTH3, DACT1, DCHS1, DDR2, DKK3, DLC1, DLL4, DOCK6, DSE, DUSP7, DYRK3, DYSF, ECM1, EMILIN2, ESAM, F2R, F2RL3, FAM43A, FBN1, FCHSD2, FEZ1, FHL3, FKBP10, FKBP7, FKBP9, FLNC, FLT1, FLT4, FMNL3, FMOD, FN1, FNBP1, FOXF2, FSCN1, FSTL1, FYN, FZD4, GJC1, GLI2, GLI3, GPNMB, GPX8, HCLS1, HEY1, HEYL, HSD11B1, HTRA1, HTRA3, IGFBP4, IGFBP5, IKBIP, IMPDH1, ITGA1, ITGA11, ITGA5, ITGB3, ITPKB, ITPRIPL2, KANK2, KIF21B, LAMA2, LAMA4, LAMB1, LAMC3, LAPTM5, LGALS1, LOX, LOXL2, LRP1, LRRC32, LTBP2, LTBP4, MAP7D3, MARVELD1, MCAM, MDFIC, MFGE8, MMP14, MMP2, MMRN2, MPRIP, MRAS, MYL9, MYLK, MYO9B, NBL1, NDST1, NES, NEURL1B, NID1, NID2, NKD1, NOTCH1, NOTCH3, NR2F1, NT5DC2, NYNRIN, OLFML2A, P3H1, PAG1, PAPPA, PCBP3, PCDH12, PCDH18, PCDHGC3, PCOLCE, PDE2A, PDGFB, PDGFRB, PHLDB1, PKNOX2, PLAU, PLEKHG2, PLEKHO2, PLOD1, PLVAP, PLXDC2, PLXND1, POSTN, PROCR, PROS1, PTGS1, PTK7, PXDN, PXYLP1, RARB, RASA3, RASL10B, RASSF2, RCN3, RFTN1, RILPL1, RNF152, S1PR2, SCARA3, SEC23A, SEMA3F, SEMA4C, SEMA6B, SERPINE1, SERPINH1, SHC1, SLFN11, SMAD6, SMAD7, SNAI1, SNAI2, SPARC, SPOCK1, SRPX2, ST3GAL2, ST3GAL4, STON1, SULF2, SYDE1, TGFB1, TGFB1I1, TGFB3, TGFBI, TIE1, TIMP1, TIPE1, TMEM119, TMEM47, TMTC1, TNFAIP6, TNFRSF1B, TNS1, TP53I11, TPM2, TRPS1, UNC5B, VDR, WIPI1, WNT5A, ZBTB47, ZCCHC24, ZNF469

Column: mmc10.xlsx-31_paleturquoise_Cluster_Genes-ensembl_gene_id; mmc10.xlsx-31_paleturquoise_Cluster_Genes-hgnc_symbol
Caption: Table S9. Down_Neg WGCNA Clusters Functional Annotation, related to Figure 4A
Genes (38): ABCC1, ABLIM3, AKAP12, AMOTL1, ARHGEF10, CAV1, CEMIP, CYBB, DCBLD2, DOCK1, EFNB2, FGF7, GJA1, GPR161, HIP1, HYCC1, JAG1, L3MBTL3, LIPG, LPAR1, MYO10, NRP1, PDE3A, PEAK1, PLA2G4A, PLAT, PPFIBP1, PRICKLE1, PTPRG, RASAL2, RNF24, SH3PXD2B, TNC, TRAM2, UBASH3B, VCL, VIM, ZNF532

Column: mmc10.xlsx-38_plum1_Cluster_Genes-ensembl_gene_id; mmc10.xlsx-38_plum1_Cluster_Genes-hgnc_symbol
Caption: Table S9. Down_Neg WGCNA Clusters Functional Annotation, related to Figure 4A
Genes (25): ACE2, ADAM28, ADGRF1, AGR2, ALDH3B1, AREG, ASS1, CAPN5, CDHR2, CEACAM5, CEACAM6, CHST4, CORO2A, EPS8, FUT3, FXYD3, GCNT3, HPGD, PIGR, PROM2, PTPRH, RAPGEFL1, TCN1, TSPAN1, VILL

Column: mmc10.xlsx-9_magenta_Cluster_Genes-ensembl_gene_id
Caption: Table S9. Down_Neg WGCNA Clusters Functional Annotation, related to Figure 4A
Genes (419): AAMDC, ABCB1, ABCB7, ACAA2, ACAT2, ACO1, ACOX1, ACSS2, ACSS3, ACTN1, ADAM9, ADD3, AJUBA, AKAP7, AKR1B10, AKR1C2, AKR1C3, ALAD, ALDH1A3, ALDH3A2, ALDH7A1, ALOX5, ANK3, ANXA4, ANXA9, AOX1, AP1S3, APOBEC3C, APOBEC3F, AR, ARHGAP18, ARHGAP26, ARMCX6, ARPIN, ARSD, ATP10B, ATP11B, ATP1A1, ATP2B4, ATP8B1, AUH, B3GALT5, BACE2, BAMBI, BANF1, BDH2, BICC1, BPNT1, BRCC3, BROX, BTN2A2, BUD13, C2orf68, C5, C6orf62, CA13, CA2, CADPS2, CAMK1D, CAPZA1, CARHSP1, CASP10, CASP6, CASP8, CAT, CCDC82, CCNG2, CCPG1, CDK19, CDKAL1, CDKN2B, CDS1, CERS2, CES2, CFTR, CGNL1, CHP1, CHRM3, CHRNB1, CINP, CLDN2, CLINT1, CLMN, CNDP2, CNN3, CNNM4, COBLL1, COLGALT1, COQ9, COX10, COX15, CPT1A, CREB3L4, CRLF3, CTNND1, CTPS2, CTTNBP2NL, CXCL6, CYB5A, CYB5B, CYP1A1, DAPK1, DBI, DCAF11, DCDC2, DCTN5, DDIT4, DDX52, DECR1, DHCR24, DHRS7B, DHTKD1, DLST, DMKN, DOCK8, ECT2, EEF2K, EEIG2, EGLN3, EHD2, EHF, EIF2D, EIF2S3, ELOVL7, ENC1, ENTPD5, ERBB3, ERGIC3, ERI1, ERLIN2, ERV3-1, EXOSC2, FAM111A, FAM13A, FANCD2, FANCI, FARP1, FBXO34, FDFT1, FGFR2, FILIP1L, FLRT2, FLRT3, FMNL2, FREM2, FRK, FUT2, FZD5, G3BP1, GALNT3, GALNT7, GANAB, GATC, GATM, GBP3, GGCX, GLUL, GMNN, GMPR2, GNPTAB, GOLM1, GOT1, GPBP1L1, GPX2, GRB14, GSR, GSTA1, GULP1, GYS1, HABP2, HADHA, HADHB, HES1, HFE, HGD, HHEX, HIBADH, HMGCS1, HNF4A, HSD17B11, HSD17B2, HYAL1, IDH1, IFRD1, IL18, INSIG1, INSIG2, INSR, IQCK, ITGB8, ITIH5, KCNS3, KDM6A, KIAA0319L, KLHL13, LACTB, LAMP3, LASP1, LBH, LBR, LIMA1, LNX2, LRRC57, LRRK2, LRRN1, LYZ, MAGI1, MAGI3, MAN2A1, MANSC1, MAP3K1, MAP3K5, MAP3K6, MARS2, MARVELD3, MCCC1, MERTK, MFN1, MGME1, MGST1, MGST3, MIPEP, MITF, MLEC, MTAP, MTARC2, MYO5C, MYO6, NAPG, NCF2, NDRG2, NDUFS2, NEDD1, NFATC2IP, NFE2L3, NFIA, NFIB, NFYB, NHSL1, NIPAL2, NIPSNAP1, NLN, NME6, NONO, NOSTRIN, NR5A2, NRARP, NTN4, NTRK2, NUAK2, NUP107, OAS1, OFD1, ONECUT2, OPN3, OSBPL1A, PAFAH2, PAK1, PAPSS1, PARP4, PAWR, PBLD, PCCA, PDE7A, PDGFD, PDHA1, PDLIM5, PDP1, PDSS2, PEX11A, PGK1, PGPEP1, PIGM, PIWIL4, PKP4, PLCB3, PLD1, PLS1, PLSCR1, POFUT3, PON2, PPARGC1A, PPIC, PPP2R5D, PREP, PRKCD, PRKX, PROM1, PRR15L, PRSS12, PRSS16, PTER, PTGFRN, PYGL, RAB13, RAB3D, RAB5B, RALA, RALBP1, RALGAPA2, RASSF6, RBBP4, RBM47, REPS2, RERG, RETSAT, RIGI, RNF5, RPUSD4, RSPH3, RSU1, RTCA, SAMD9L, SAMHD1, SDHC, SDR42E1, SEL1L3, SELENBP1, SEMA6A, SERINC5, SFXN3, SH3YL1, SHROOM3, SLC10A7, SLC12A2, SLC18B1, SLC25A15, SLC25A24, SLC2A10, SLC30A6, SLC38A9, SLC39A11, SLC39A14, SLC3A1, SLC40A1, SLC4A4, SLC50A1, SLC7A6OS, SLC7A7, SMAD2, SMARCC1, SMIM14, SNAP23, SORBS2, SORD, SOX4, SOX9, SPA17, SPATA6, SPDL1, SPP1, SPRING1, SPTLC1, SPTLC2, SPTLC3, SRPK1, STK38, STK38L, STRADB, STS, STXBP3, SUMF1, TACC1, TAF4, TBCCD1, TCEA3, TEAD2, TGFBR1, THG1L, TIAM2, TLR3, TMC5, TMEM140, TMEM144, TMEM254, TMEM45B, TMEM69, TMOD3, TMPO, TMTC2, TMTC4, TNFSF15, TOB1, TOR1AIP2, TP53, TRANK1, TRIM14, TRIM21, TRIM22, TRIM25, TRIM38, TRIM5, TSPAN8, TTN, UBE2H, UBE2L6, UBTD2, UBXN2B, UGDH, VANGL2, VMP1, VNN1, VTCN1, WDR11, WDR55, WDR89, WLS, ZBTB1, ZDHHC16, ZDHHC6, ZNF217, ZNF33B, ZNF468, ZNF552, ZNF701, ZNF738, ZNF765, ZSCAN31, ZWINT

Column: mmc10.xlsx-9_magenta_Cluster_Genes-hgnc_symbol
Caption: Table S9. Down_Neg WGCNA Clusters Functional Annotation, related to Figure 4A
Genes (420): AAMDC, ABCB1, ABCB7, ACAA2, ACAT2, ACO1, ACOX1, ACSS2, ACSS3, ACTN1, ADAM9, ADD3, AJUBA, AKAP7, AKR1B10, AKR1C2, AKR1C3, ALAD, ALDH1A3, ALDH3A2, ALDH7A1, ALOX5, ANK3, ANXA4, ANXA9, AOX1, AP1S3, APOBEC3C, APOBEC3F, AR, ARHGAP18, ARHGAP26, ARMCX6, ARPIN, ARSD, ATP10B, ATP11B, ATP1A1, ATP2B4, ATP8B1, AUH, B3GALT5, BACE2, BAMBI, BANF1, BDH2, BICC1, BPNT1, BRCC3, BROX, BTN2A2, BUD13, C2orf68, C5, C6orf62, CA13, CA2, CADPS2, CAMK1D, CAPZA1, CARHSP1, CASP10, CASP6, CASP8, CAT, CCDC82, CCNG2, CCPG1, CDK19, CDKAL1, CDKN2B, CDS1, CERS2, CES2, CFTR, CGNL1, CHN2, CHP1, CHRM3, CHRNB1, CINP, CLDN2, CLINT1, CLMN, CNDP2, CNN3, CNNM4, COBLL1, COLGALT1, COQ9, COX10, COX15, CPT1A, CREB3L4, CRLF3, CTNND1, CTPS2, CTTNBP2NL, CXCL6, CYB5A, CYB5B, CYP1A1, DAPK1, DBI, DCAF11, DCDC2, DCTN5, DDIT4, DDX52, DECR1, DHCR24, DHRS7B, DHTKD1, DLST, DMKN, DOCK8, ECT2, EEF2K, EEIG2, EGLN3, EHD2, EHF, EIF2D, EIF2S3, ELOVL7, ENC1, ENTPD5, ERBB3, ERGIC3, ERI1, ERLIN2, ERV3-1, EXOSC2, FAM111A, FAM13A, FANCD2, FANCI, FARP1, FBXO34, FDFT1, FGFR2, FILIP1L, FLRT2, FLRT3, FMNL2, FREM2, FRK, FUT2, FZD5, G3BP1, GALNT3, GALNT7, GANAB, GATC, GATM, GBP3, GGCX, GLUL, GMNN, GMPR2, GNPTAB, GOLM1, GOT1, GPBP1L1, GPX2, GRB14, GSR, GSTA1, GULP1, GYS1, HABP2, HADHA, HADHB, HES1, HFE, HGD, HHEX, HIBADH, HMGCS1, HNF4A, HSD17B11, HSD17B2, HYAL1, IDH1, IFRD1, IL18, INSIG1, INSIG2, INSR, IQCK, ITGB8, ITIH5, KCNS3, KDM6A, KIAA0319L, KLHL13, LACTB, LAMP3, LASP1, LBH, LBR, LIMA1, LNX2, LRRC57, LRRK2, LRRN1, LYZ, MAGI1, MAGI3, MAN2A1, MANSC1, MAP3K1, MAP3K5, MAP3K6, MARS2, MARVELD3, MCCC1, MERTK, MFN1, MGME1, MGST1, MGST3, MIPEP, MITF, MLEC, MTAP, MTARC2, MYO5C, MYO6, NAPG, NCF2, NDRG2, NDUFS2, NEDD1, NFATC2IP, NFE2L3, NFIA, NFIB, NFYB, NHSL1, NIPAL2, NIPSNAP1, NLN, NME6, NONO, NOSTRIN, NR5A2, NRARP, NTN4, NTRK2, NUAK2, NUP107, OAS1, OFD1, ONECUT2, OPN3, OSBPL1A, PAFAH2, PAK1, PAPSS1, PARP4, PAWR, PBLD, PCCA, PDE7A, PDGFD, PDHA1, PDLIM5, PDP1, PDSS2, PEX11A, PGK1, PGPEP1, PIGM, PIWIL4, PKP4, PLCB3, PLD1, PLS1, PLSCR1, POFUT3, PON2, PPARGC1A, PPIC, PPP2R5D, PREP, PRKCD, PRKX, PROM1, PRR15L, PRSS12, PRSS16, PTER, PTGFRN, PYGL, RAB13, RAB3D, RAB5B, RALA, RALBP1, RALGAPA2, RASSF6, RBBP4, RBM47, REPS2, RERG, RETSAT, RIGI, RNF5, RPUSD4, RSPH3, RSU1, RTCA, SAMD9L, SAMHD1, SDHC, SDR42E1, SEL1L3, SELENBP1, SEMA6A, SERINC5, SFXN3, SH3YL1, SHROOM3, SLC10A7, SLC12A2, SLC18B1, SLC25A15, SLC25A24, SLC2A10, SLC30A6, SLC38A9, SLC39A11, SLC39A14, SLC3A1, SLC40A1, SLC4A4, SLC50A1, SLC7A6OS, SLC7A7, SMAD2, SMARCC1, SMIM14, SNAP23, SORBS2, SORD, SOX4, SOX9, SPA17, SPATA6, SPDL1, SPP1, SPRING1, SPTLC1, SPTLC2, SPTLC3, SRPK1, STK38, STK38L, STRADB, STS, STXBP3, SUMF1, TACC1, TAF4, TBCCD1, TCEA3, TEAD2, TGFBR1, THG1L, TIAM2, TLR3, TMC5, TMEM140, TMEM144, TMEM254, TMEM45B, TMEM69, TMOD3, TMPO, TMTC2, TMTC4, TNFSF15, TOB1, TOR1AIP2, TP53, TRANK1, TRIM14, TRIM21, TRIM22, TRIM25, TRIM38, TRIM5, TSPAN8, TTN, UBE2H, UBE2L6, UBTD2, UBXN2B, UGDH, VANGL2, VMP1, VNN1, VTCN1, WDR11, WDR55, WDR89, WLS, ZBTB1, ZDHHC16, ZDHHC6, ZNF217, ZNF33B, ZNF468, ZNF552, ZNF701, ZNF738, ZNF765, ZSCAN31, ZWINT
